Paper: PMC7479244
Gene lists read by software from the paper's tables and supplementary files (Rummagene). Names were converted to human gene symbols, whatever the organism studied; row order is not kept.

Column: Table_6.XLSX-DMCs_HM15_MM15-Gene_name
Caption: The list of annotated DMCs and DMRs in the three comparisons are available in **Supplementary Table 6**  Click here for additional data file
Genes (168): A4GALT ABLIM2 ACTN1 ADCY8 AGL AGXT ALDH3A1 ALDOB ARC ARHGEF10 ATP10A BCL2 CACNA1C CACNA1S CALB2 CAST CCDC157 CCDC9B CDC42BPB CDC45 CELF4 CMTM6 COL22A1 CORO1A CROCC2 CUEDC1 CXCR2 DEPDC5 DGLUCY DPYD DSP DST EEFSEC EFCAB6 EP400 ETV2 EYA2 FAM131C FAM178B FARP2 FBLN2 FBRSL1 FREM2 GMDS GRAMD1B GRK5 GSDMD GSN HDAC4 HIVEP3 HMGXB4 HPF1 IFT54 IGSF21 IPO9 IQSEC3 JPH1 KCNAB1 KCNU1 KIAA1217 KIF19 KIF1A KIF5C LARS2 LHFPL4 LIF MAB21L4 MAPK15 MCAT MICALL1 MMP11 MTMR7 MTUS2 MYBL2 MYO1D NAA15 NAIF1 NELFB NEUROG2 NFATC2 NFIX NPAS2 NRDE2 NSD2 NSG1 NTN1 OMA1 OSBP2 OSBPL10 PACRG PAK6 PARD6B PCGF3 PDZD4 PEBP4 PHLDB3 PIGR PITPNM1 PLA2G4D PLCL2 POMK PREP PRKN PROM2 PROX2 RAB7B RABL6 RAMP1 RARB REXO4 RPN1 RPS6KA5 RPS9 RPTOR SACK1H SBK2 SEC23B SH2D4A SLC24A4 SLC25A15 SLC37A1 SLC38A8 SLC67A1 SLC8A1 SMPX SRGAP3 STK32C SYTL3 TAF8 TBC1D10A TBC1D22A TBX21 TCN2 TFEB TGFBR2 TMEM119 TMEM132C TMPRSS9 TNS1 TP73 TPCN2 TRAP1 TRAPPC9 TRPM5 TSPAN11 TSPAN4 TTI1 TUBB2B TULP3 UBE2E2 ULK1 UNC13D UROS VAC14 VGLL4 VPS13D VWF WBP2 WWOX ZAP70 ZDHHC14 ZFHX3 ZFYVE28 ZMIZ1 ZMYND8 ZNF362 ZXDC ZZEF1

Column: Table_6.XLSX-DMCs_HM15_MM16-Gene_name
Caption: The list of annotated DMCs and DMRs in the three comparisons are available in **Supplementary Table 6**  Click here for additional data file
Genes (66): A4GALT AGL APBB2 BEGAIN CDC45 CDH17 COL22A1 DOK5 DPYD EEFSEC EYA2 FADS3 FAM178B GALNT17 GMDS HMGXB4 IPO9 IQSEC3 KIF19 KIF1A KLHDC8A LARS2 LRRFIP1 LY6D MCC METAP1 MINK1 MTUS2 NAIF1 NSD2 OAT P3H3 PADI1 PALLD PCGF3 PIGR PITPNM1 PLA2G2A PLCL2 POMK PRG3 PROM2 PTGDS RIMS4 RPN1 RXRA SACK1H SEC23B SERPIND1 SLC24A4 STK32C STS SYTL3 TACC2 TADA2B TP73 TSNARE1 TSPAN5 TTC7B UBE2E2 ULK1 WBP2 ZAP70 ZFYVE28 ZSWIM3 ZZEF1
